Paper: PMC9297641 (part 4 of 92)
Source: Rummagene, which extracts columns of genes from supplementary tables. Genes are given as human symbols even where the study used another organism, and not in the table's order.

Column: 12920_2022_1306_MOESM3_ESM.xlsx-GO_gene_sets_used_in_the_GSEA-Unnamed_39
Caption: Additional file 3. GO and KEGG gene sets used in the GSEA
Genes (2484): SH3GL2, COX7B, CDH15, RARB, WFS1, LIG4, PTCH2, PHKG2, GLUD1, CDKN1C, VPS35, NUPR1, MAPK11, TGIF1, PPP2R1A, PEX5, PKD1L1, CYP3A5, BMF, MUC1, NDUFS8, DCTN1, EVI2B, TPRKB, KLRD1, RPN2, CTBP1, ITM2B, GTF2E2, SMPD1, CLDN15, MCPH1, CACYBP, VPS37D, RHOA, ZNF365, CHD1, PPM1B, CLCN7, PRKACB, NFAM1, FUCA1, IFT20, C1S, HLA-DPB1, IRX2, IFT80, GTF2A1, CCR4, LAMA1, DDX42, DNAH8, GRIK5, CEP164, LILRA2, TSPAN12, GCKR, ITGB1, GUCY2F, MOSPD2, CITED2, PTEN, SCAP, ATR, IL5, SEMA3B, EGR1, LSM2, BRAF, OBSL1, GAS2L2, SNX14, SIRT3, EVC, IL5RA, WDR35, SNX17, MCTP2, GHSR, RASGRF1, CD247, SLC33A1, USF1, FRMPD4, OSBPL10, PEX16, GOLGB1, GORASP1, HCCS, YY1, WDR19, UBQLN2, SASH1, HDAC2, KCNMB1, SYNE1, PROKR2, FURIN, GALK1, BBC3, ARG1, PGLYRP1, ARHGEF18, EN2, HDAC8, TMEM14A, GABRA2, SCARB1, RPL35A, LRP5, HOXA5, ITGB4, TSLP, PLK1, COG2, WNK1, PCBD1, CACNA1A, EXTL3, SIRT7, GAS6, MMP15, ITPR2, GOSR1, PRKAR1B, KIAA1210, DRD3, GATA1, WFDC10B, BACH2, CRABP2, PKLR, MGAT5, MRPS28, BMPR1A, FAM20C, FES, CEP290, THG1L, POLD1, CD33, KRAS, ACD, DARS2, PABPC1, ELOVL4, GEMIN5, SLC25A12, DSP, NLGN1, CYP2E1, EDNRB, TYMS, FUT7, HTR6, MFNG, PGM1, C5AR1, NDUFS1, UBR1, NDUFB8, HLA-DRB1, TFDP3, ADK, GRIN2A, PPFIBP1, PTPRR, GPRC5D, POLR2J2, HPRT1, MBD5, SYNJ2BP, EGR2, MGLL, ERCC8, SCNN1G, STC1, CDK5RAP2, LYPLA2, ACE2, CTSL, OTUD6B, UCHL1, BCL2, UBQLN1, CNOT7, EBP, RPL32, SGCA, ERCC4, SMARCA2, IL1RAPL1, GBE1, PSEN1, SLC7A7, NUP88, KCNN1, TRPS1, PLEK2, NUP133, ADRA1A, FGF2, ANAPC11, PACSIN2, MAN2B1, DPP4, GM2A, MYH11, MTM1, GNMT, BRF1, ANAPC4, HGF, FRG1, NDUFS7, PFN4, PRDM14, OIT3, SOX10, FAM111A, DISC1, SLC27A4, EML3, FRZB, AURKB, HNF4A, MVK, MMP14, TBL2, CLEC5A, OR8H1, UCN3, FUT4, ATP2A1, DVL1, HSPA5, MATR3, MBTPS2, DHX16, DHFR, POP4, ANKRD55, CCT8, VTI1A, KCNE1, CPNE6, POMT1, ANKRD6, TIMP1, GNE, GOLGA2, MPPE1, POFUT2, SON, KLHL9, DOCK1, NEK1, CAPZB, SPHK2, SIRT4, ETHE1, SOCS1, OTUB1, CEACAM1, CACNA1D, RGS4, CLN3, CBFB, FKBP10, DES, PINK1, GP9, TAF5L, RB1CC1, SULT1B1, SS18L2, MAP2K5, CYP4V2, EEF1A2, FBXW9, INPPL1, MTX2, PSMC3IP, MCL1, SLC22A5, MMP8, IRF3, RAB4B, OSBPL9, COPB2, PLA2G7, HBA1, CDK6, PTTG2, CREB1, SRD5A1, DLX2, KIF24, ISCU, ANGPT2, CHD8, LPA, PRSS12, SLC1A4, CNGA2, PBX1, TRIM28, TTC8, NCK1, GAPDH, RNF34, POLR3H, RPL24, ARG2, GAP43, KLC3, CLIC2, VAV2, CTR9, ITGB3, GBA1, KRT6A, P2RX1, SEC24C, NRP1, PSMB1, COX8C, MAP2K2, FMOD, NIPBL, CLDN5, MAGED2, GRB2, PTPN2, CGREF1, USP7, TGFB3, TAF9, AXL, HCRT, PRKAB2, SQSTM1, CRYBA4, EDARADD, GAL3ST3, AP2S1, MSH2, PIGS, CASP8, HIP1R, LDB1, RTN4RL2, SLC24A4, GNPTAB, IKBKG, AP4S1, SYT9, MYH6, ZBP1, KCNA1, RASGRP1, IPPK, CYP1A1, CHMP1B, IFNG, LTF, CHMP2B, CLCN2, NMT1, TRMT5, KCNRG, NOX4, EVC2, POLR2G, RBBP7, CD79B, DGUOK, PPP6C, NGFR, HIC1, MAG, KCNB1, SPOP, GABRB3, BSN, MPV17, CREB3L1, CD55, MDFIC, PYCARD, DHX9, PRKDC, GIPC1, G6PD, BMP7, PSMB10, FGA, CXCL9, PDHA1, FRMD4B, PVR, XPA, VPS13A, PRKAG2, IL31RA, ASNS, CLASP2, SMARCB1, TFAP2A, SLC25A26, ANKS6, NR3C2, BGLAP, PXMP2, NDN, POLR3B, PHB2, PDXK, SLIT2, GRIP2, FADD, LRRK2, P2RY6, CLCNKB, FAH, KPNA5, USP27X, TG, ANK3, CHEK2, PCNA, SPSB1, MRPS27, OPLAH, EXOSC7, PRRT2, PWP1, SNRPB, NSD1, PPIB, IQGAP3, PPM1G, UBE2J2, HLA-C, GOLGA4, STXBP6, PER3, RPS6KA3, CDAN1, AKT1, SLC39A4, AUTS2, CECR2, JRK, BCR, EDA, ENTPD7, RPS7, ITGB2, SERPIND1, ALOX15B, RTP2, ZNF703, STAT4, ARF6, LAMA2, BCL6, PDE4D, SLC35D1, TFDP2, PPP2R5B, NUDT21, CAMK2B, EP300, CD180, NFKB1, PKD1, HLA-DQA2, POR, PPP1R3F, CHST3, EFEMP2, FBXO22, ASAH2, CDCA5, ADAMTS16, GLRA1, ITGA7, DIAPH1, SLC5A8, PPBP, KIF4A, ANXA6, HDAC6, MAPK8IP2, GP2, NFIA, TRH, ANG, ITGAM, SPRED3, BRCA1, FARS2, GATA3, E2F1, LHX4, TNFAIP8, SNRPN, PHYH, PCDH19, RABEP1, SMAD2, ANGPT1, TNFAIP3, ADAR, DLL1, TBL1X, WNT11, PIGK, SLC9A7, CCT5, CNTN4, APOBEC2, EZH2, UBB, ZCCHC4, GTPBP1, SH2D1A, PIM2, CD84, LDB3, TCF15, HMGB2, C3, ENO1, VEGFA, CHRAC1, CCL2, HSF1, TGIF2, HTR3A, ENPP1, CRELD1, SCN9A, IFNA21, MYOC, DNM1L, ADAM17, PLCG1, NEUROD2, PIK3CG, SLC36A4, FBXO11, PDCD1, MYO7B, ABCC1, DEAF1, ITGAX, ABCA1, RLBP1, MR1, PDGFRB, ST3GAL2, KIF9, ZNF281, FOXC1, TPPP, WNT2, RPL31, NME7, ADD1, SMURF1, CNOT6L, POLR2I, SLC9A8, DPEP1, DMAP1, VRK1, RAD54L, DNAJB1, GAB1, TBX6, CLTC, MED12, UNC119, PRMT6, CDKN1B, RFFL, PARD6A, ITK, LILRB3, SRRM2, MFGE8, IL1B, CCL21, REN, HELLS, NSUN2, MYO7A, SPTAN1, RAF1, PPP4R2, NUBPL, NDFIP1, MCCC1, NAT8, CUL7, PTGS2, ALDH6A1, CLDN19, COL13A1, PLCB3, DRC2, MUTYH, UBE3A, CR1, SPACA3, APTX, NF1, PTS, GOT1, HMGB1, CCL20, PPT1, UBC, MITF, IFNA13, CHUK, GALNT10, EXOSC3, SCAMP5, MAP3K1, TBC1D9B, SAMD9, HIVEP1, NKX3-1, PCYOX1, UCP1, GFM2, CNNM4, SLC39A10, B4GALT1, GLI3, BECN1, GPHRA, NEDD4L, KLRC4, SOX8, NOTCH1, AK2, ABL1, STK38L, SMPD3, SLC35C1, KRTAP10-10, CRADD, BLOC1S3, PLCG2, MON1A, CAV3, SMARCD1, SLC35A1, NUMBL, DNAAF11, GCNT2, RPL21, ICOSLG, RTN4RL1, XRCC4, COL8A2, ARID1A, LDLR, PIK3C2A, PINX1, CYB5R2, PKN1, FLCN, PON2, NEK2, DYNLL1, CORO1A, SLC6A9, RHOG, SP110, SYT5, GSK3B, TMEM39A, COL10A1, SLC25A10, TTC19, PDE7A, MYO1G, PLD3, FKBP1B, HSD11B2, EFTUD2, PRKCA, SOS2, FLT4, S100A13, UCN, GPRASP3, GUCA1C, TBX21, DNMT1, INSIG1, HACE1, GATAD1, CLOCK, CFTR, KRT16, SAMD14, IL7, BAMBI, PPP1CB, AHCY, TNFAIP2, NAP1L5, SFTPB, CSK, BARD1, SLC30A2, SPO11, MYH9, APOL2, FANCG, TMCO1, SLC11A2, ALOX12, TAOK1, MTPN, PXN, CTBP2, LAMB3, HDAC10, CNR1, NDUFB7, LEMD2, KNTC1, CLIC4, OSTM1, SRI, CYP2S1, SLC2A3, WDR48, GPC3, TRIM63, TP53BP2, ZNF445, SMN2, USP18, MAGEL2, ITGA3, TNPO3, PEX10, CTCF, RREB1, BCOR, WNT10A, GGA3, TRMT1, IFNGR1, CDH23, GNG11, ACAT1, TTC7A, TNFRSF1B, CASP10, CTSG, PRM3, HLA-DRB5, FGF13, JUN, LCN2, SLC25A13, NUMA1, PADI4, PEX1, CHD6, SRCAP, BET1L, KCNAB2, HOXD9, HIBCH, TNFSF15, SLC35B4, PNPLA2, P2RX7, COQ2, MAL, HTRA2, B3GALNT2, CDKN2A, TNNI2, ANKS1B, RAN, KRT18, PTGER4, PRG4, DOCK5, PEX14, JAM3, WFDC11, DYNC2LI1, ASXL1, LIMK1, MAPK1, DLC1, MNT, HBB, FGF9, UBE2A, PYHIN1, PIK3CD, KEAP1, DKK3, SGCB, GSK3A, BAG4, STXBP1, GHRL, BMP1, CLASP1, GNAS, PEX3, POLR3A, SLC25A24, TAF6, UBE3B, CCR6, ADORA3, CARD8, NOL3, RPL35, IL18, AKR1D1, SCN10A, ROCK1, MMP17, CLCF1, CTPS2, DNAJA1, SACM1L, RAC2, P2RY2, KLHL2, DIO3, SORD, ELP3, RNF8, MAN1B1, GRB10, CRKL, MAP3K5, PTPN22, LRFN3, AHI1, ARID3A, TWIST1, DUSP19, GLA, MAFF, PLAA, BAG1, PLD1, DDO, CENPO, ATP1B2, CENPE, LGALS9, TIFAB, ASH1L, GTF2I, RPS12, MRPS22, ATAD1, PLXND1, BSCL2, FANCA, TXN, KLF7, CHML, SHOC2, PSAP, KIFAP3, RC3H1, ST3GAL3, HIRA, RPS26, TBC1D5, CLDN3, DOT1L, YWHAE, KIF11, TUBB8, ERCC5, CYP1A2, PPAT, PHF20, NDUFAB1, HYCC1, SEMA3E, CD14, CYSLTR2, MMAA, TEX264, CRB1, TNR, SEC23A, SCNN1A, FXYD1, STIL, SIRT2, GNG12, TRPM2, GRK5, ACTL6A, PIP5K1C, KIF22, PERP, FKBP8, AGPAT2, ENSA, BAK1, WNT3, CD320, HSPA1L, TP53, NOC2L, STARD5, EMD, ABCD1, DZIP1L, EXOSC2, IL2RG, AIP, KCNQ3, ZNF683, CLDN16, SYT11, TBCE, PRKCD, MCF2L2, EXOC4, ALDH18A1, ABHD5, DPM3, IL18R1, TNFSF10, TNFRSF12A, IFT88, RPL26, ACTN4, NEK9, MDM4, ZBTB20, ARHGAP24, DUSP3, POLR2H, TBC1D24, PCP2, TAF1, SMCHD1, KCNQ1, RPS5, MT1G, ERCC6, RIPK3, SMG5, GRIK2, PTPN23, FXYD7, ETS1, RORA, THBS1, PDE8A, KIAA0586, ARL2, RAB34, RNF13, PITPNC1, CNIH3, TAF12, CLTCL1, CALB1, SYK, TLR9, HLA-DPA1, WDR81, PARK7, CACNB3, COX11, TSC1, MSH6, PHKA2, IFNA10, RPL27A, PGAP1, JAK2, PTX3, NPC2, SPN, EP400, WDR37, RPS6, TSC2, CBX8, AQP1, MUS81, AGER, EPHA4, SAR1A, FOXH1, EIF2S1, ACHE, PUS1, TAF5, FCGR2B, HESX1, NUP62, TRPC5, LY9, GATA2, PRNP, NOTUM, C4BPA, LBR, CRK, RASSF2, RNF111, MMP9, MPDU1, CAPG, FLNB, GSN, ENPP4, TRPC4, YIF1B, C12orf57, SEMA3G, TNP1, LRBA, EPHB1, KCND3, NEB, TBC1D3C, MRPL40, FABP5, LAX1, SOX18, MGAT2, RDH11, IFT52, FECH, NEURL2, CREBBP, SESTD1, TRIT1, LPIN1, KHSRP, ITPKA, EME2, E2F7, DNM2, HMGB3, RFWD3, RPA1, LRP6, UNC13A, FXN, JMJD1C, ST8SIA6, PHF6, DNMT3L, ACTB, DDIT4, IFNA16, CXCL11, TIAM1, ASCL1, LSM1, SIX3, CHD7, MACF1, RNASEH1, MYL2, PEF1, MRPL3, TERF2IP, ATP6V1G2, FAHD1, PPP1CA, FBXL17, HLA-DRB3, ITGA2, POLR2A, HSPB1, ITGB3BP, MCM5, CSNK1E, CCDC40, HK2, PRKCI, DCN, SSX2IP, MAP2K4, SLC1A7, CSPP1, ITGA2B, GMNN, HMOX1, NCF4, CSTB, SYNJ1, SFTPC, IDUA, COL17A1, SERPINA11, BLK, MVD, CRH, NCF2, SPG7, PKD2, SPHK1, SMAD4, HSPA1A, GTPBP2, COL4A1, NEGR1, FH, HSPG2, SPATA7, NLGN2, AATF, SNAP25, RPS3, FRAS1, ADPGK, GAS1, SYT7, RPS24, DDX6, BRD1, SLC39A8, ALAS2, BRSK2, AHDC1, PSMA8, SEC63, DNASE1L3, GPR84, BPGM, NPHP3, PAX1, CPT1A, SLC35A3, FANCM, GABRG3, PAX2, E4F1, TCF4, AP1S1, KIF13A, OR6N2, PSMB5, POLR2C, SCN4B, SLC6A4, CPSF2, ZBTB7B, SAC3D1, BANF1, FGR, IL7R, ACTG1, ALG3, LHX6, HEMK2, POLG2, NDUFB11, CHRNB3, VWA1, PRELID1, BMP2, GAL3ST4, ROCK2, SLC26A2, FZD10, DLX3, PRTN3, ECM1, XPO5, MAN2A1, TREM2, ICAM3, PNMA1, MTFMT, METTL3, HLA-DMA, IGF2R, SLC8A1, NEK6, SLC24A3, PPP1R8, KCNS2, RPSA, UBE2D3, GSTM4, PHACTR1, DVL2, S100A12, BCS1L, PYGL, ATP2B4, PCM1, SCO2, SLA2, TTBK2, TBX20, ZMPSTE24, ECT2, MDK, NSDHL, NTRK1, TMOD4, SCRIB, KCNJ16, PEX13, ING3, TSPYL1, EFNA1, RPS27L, SPI1, AGL, SORL1, CRY2, SPTLC2, KCNJ8, NPPC, PCGF1, TGFBR2, NME1, DPH1, SETD3, VPS33A, DDX55, UTY, NEFH, CR2, ATF4, PLEKHM1, PARP11, GPX4, FAT3, RPA2, LMNA, GPD1L, MRPS7, CASP1, DMPK, TF, IL15, MRPL10, ADAMTS10, RPL15, ABCA2, CDK5RAP1, XRCC2, RUSC2, HADHB, RAD51, LCMT2, OPRM1, CIB1, CLDN4, HSPD1, MEN1, ABCB1, SCN1B, AVIL, DYNC1H1, RARA, RP1L1, EHHADH, SLC13A5, ZNF513, PLP1, COMMD6, DPAGT1, FBN1, AOAH, DNAJC10, SMAD7, SOS1, ESRRB, DAPK3, CD34, LRRC32, ZRANB3, CNBP, JUP, JAK1, WNK3, MLH1, MAPK3, MBD4, NR2F6, ADCYAP1, SCD5, PECAM1, RPS15A, PPIL4, HLA-B, BLVRB, CYP27A1, GJA5, SIAH1, PCSK9, CD2AP, SNW1, NLN, NDUFC1, COBL, MYF6, POLR2F, PSMC5, PSEN2, PRKACA, PIK3R3, NEDD4, EFNA5, POLR2L, SLC26A11, GTF2A2, TMTC3, ECHS1, PHF13, TBC1D16, MAP3K14, TRIP12, OR10S1, NMD3, LAMP2, LMNB2, DNAJC3, SLC26A6, HCN4, FBXO5, METTL2A, DLG3, CD200, SCNN1B, MYB, C1QBP, TRPV4, ACSL1, AP3D1, CHCHD1, CBL, LMAN1, KCNIP2, TEP1, FLNA, TDP1, SNCA, LSM7, B4GALT5, CYP11B2, ABCB4, RRM2B, ADORA1, DNM3, WNT1, RPL41, IDS, GABRD, ATP1A1, TPI1, PSMD12, SEMG1, WBP4, NTHL1, FLT3, GNAI3, SSTR3, XRN1, PURA, SUPT6H, KIF7, CHRNA7, CD3G, MPP7, ERF, ATXN2, LPL, PDE6B, POMT2, RTN4R, RAB3D, FBXW11, AIFM1, DNAL1, SENP3, BRD7, USP11, GALT, C6orf89, STK16, HOMER2, MAPRE3, NQO1, TLR3, KIF3B, ANTXR2, GLYATL2, F12, SAMD4B, NEDD1, LAMA5, LYN, LILRA5, COL8A1, FGD4, PTGS1, BST2, WDHD1, FEZ1, FZD2, FIBP, WDR45, CSTA, ITCH, FSIP2, EDN1, IL4R, GPSM2, AHSG, CALM1, ATF7IP, CHAC2, CEP55, ADCY9, PIGG, EXT2, NEXN, OSBPL7, RAI1, MAP3K7, APOBEC3D, PPP1R2, BMP2K, VIL1, MAP4, DNAH1, GRIA3, UNC13D, TKT, TAC3, CYP2C8, SLC9A1, IFT140, DMBT1, ABCC6, EIF2B2, LMOD1, CSH2, DFFB, GALE, SIGLEC9, RAB23, SPINT1, SLC30A8, APC, EPHX2, TRIM37, ZMYND8, CLN8, TRPV3, MSTO1, F9, PLN, GPR137B, NCOR2, KCTD7, DAG1, PLK4, POLG, MYH7, SMAD3, CLEC3B, SIN3A, ACOT7, PIK3R1, L1CAM, NDE1, WT1, PER1, SCD, LIF, FOXP3, UROS, KCTD1, TRAIP, TRPM4, INPP5E, PRICKLE1, NUP210, AACS, HSBP1, ACAD8, KCNN3, ZDHHC5, STK4, GDF5, RELN, RYR1, HBQ1, COL6A3, ARRB2, DACT1, GPM6A, GATA5, SAR1B, APP, PIAS1, PALS1, GMPPB, RUFY3, COL12A1, HTRA1, ETFB, GPR143, SNX25, XRCC3, CALM2, CST3, NECAP1, FAS, CSH1, APOA2, RACGAP1, KALRN, EREG, RERE, TBL1XR1, FASLG, REST, PEPD, TTK, UBN1, NDUFV2, FAM107A, ASAH1, FXR2, MFHAS1, METRNL, MMP19, RPL18, RPS21, TCF7L2, GNPAT, PRCP, OMD, JAG1, PHF19, AP3B1, GPS2, ITIH1, ATP7A, THADA, CSNK1D, LRSAM1, RHOQ, DHCR7, ONECUT1, RAB27B, TOX, CHST8, SERAC1, RPS15, RAB6A, NCF1, WNT2B, CACNG5, LZTR1, CASP3, STAR, EIF4G1, CLPTM1, SYNE2, USP44, CPEB2, ME1, HIPK2, PRKAG3, PTPN11, TP53BP1, TNF, CTSC, UBE2G2, KIF2C, ERBB2, LGMN, IFNGR2, PCYT2, PICK1, ATP6AP2, WNT6, TWIST2, FGFRL1, RAB35, TBXAS1, PPP3R1, HP, ABCA4, RNF135, GSTZ1, EIF4E3, ATF5, COL7A1, GALNS, CSF1R, SMARCE1, STXBP5, NOS1, HK1, TREX1, S100A8, ANXA1, ST6GAL1, ORM1, RIT1, NTSR1, PPP1R9A, SIM1, TACR3, HPN, ENG, KLRK1, AKR1C3, INS, CIITA, GSTM2, SCYL1, RET, AQP3, CHMP4B, PRPF31, TBX19, SERPINE1, PPCDC, DAP, BUB1, IRF6, AP4B1, ATM, TMIGD2, BANK1, TERT, MLH3, COQ9, GAA, GATA4, SLC6A6, SLC28A1, NRL, KCNJ10, ARHGEF6, TRAF2, TMOD3, RGS2, MGAT5B, FNTA, POPDC1, TPCN2, PRDX2, PPP3CB, ACAA1, CTNNA2, GCLM, NMB, AMMECR1, CXCL10, PLCB1, CLEC7A, NUP93, STAG2, LAMC1, ALG9, SNRPD1, COPZ2, TTC7B, ITPR3, S100A1, EEF2, CANT1, MYCN, KCNE3, CALR, VPS4B, CNGA4, OPA1, VPS4A, PKHD1, GAL, POLR2J, ZW10, FANCB, PDGFRL, KCNH2, TGFBR1, RSAD2, C11orf65, HMBS, ENPP7, FIS1, MEIS2, RECQL5, SERPINB7, NDUFB10, DICER1, TFRC, OFD1, HOXA7, OSGIN1, KIF14, FOS, BIN1, CLCN4, TIPRL, WAC, TRIM54, SH3BP5, MCM8, CAMK2D, DHX36, DPH3, PF4, SETX, SKI, AVP, IRF2BP2, ATP6V1A, PAWR, TNRC6A, FDFT1, NFE2L2, CCND1, HEY2, SNPH, MIXL1, COL4A2, PLXNA3, SUMO1, USP36, COL1A1, CDC6, SDHA, SHPRH, ATP2A2, CRHR1, RFC2, CLIC1, DHDDS, STAT3, MEGF10, SLC22A4, COL18A1, RIF1, CDC14C, MTAP, RAB3A, SMARCAD1, KLF5, PARN, EPHB4, SLC4A1, ROM1, RSPO2, ZFP36L2, OPRK1, VSIG4, HEXB, NEK10, ZC3H8, PRF1, LAPTM5, ERCC2, HTR2A, SLC10A3, MRPL39, DNAJB2, CD1D, GATM, GPR65, NPM1, GPR35, NEU1, CD74, SERPINB9, KCNH8, RPS28, GLI1, AFG3L2, BRD4, IDE, CHAT, FZR1, RIPK2, SOX6, MAPT, NDEL1, RNF5, ARFIP1, PSMB4, EPB41L5, ADNP, SUV39H1, AGTPBP1, DMXL2, RBM12B, HBA2, CBR1, FOXF1, FRS2, NCR3, ELAVL4, IDH1, RAB5B, AKT2, B2M, LDAF1, NONO, FABP1, MIA3, XBP1, CD83, RPL3, PER2, GNB5, BGN, ITPKB, ANKH, SLC39A14, MCM7, ACR, DCP2, AHCYL1, FBXO4, RELA, TGFBI, RBX1, MECP2, PSMB7, PRKCQ, DDX3X, CCS, MX1, SOCS6, ZNF350, TERF2, SBF1, IQSEC2, MTHFD1, TMEM127, ATP6V1B1, TRIM32, DDAH2, RASIP1, PFN1, NHERF1, GPR15LG, ENDOG, SNTA1, GAN, IL2RB, MDM2, HRAS, GUCA1A, TNFSF4, NEO1, YWHAZ, COL9A2, KCTD13, AP2A1, FAP, RAPGEF1, PML, WASF3, MYOD1, PPID, BID, UBE2T, B3GAT3, PRPS2, ABCD2, WRN, CD36, HABP4, ADCY8, CFAP418, AMIGO2, FOXJ1, PRPF3, RAB31, BMP5, CAD, THBS4, GLP1R, UNC93B1, ADHFE1, CA6, MTMR9, FOSB, PSMC6, RPL11, VAC14, RBBP8, RTTN, CAT, SLC25A22, TICAM1, CHD4, HBE1, LSM8, GRIN1, TSEN54, OTUD1, PPP1R7, CACNG4, FBXO25, CLK1, AMHR2, TAOK2, CRB2, BLM, DFFA, NDUFA12, HES5, COL1A2, STK39, KIR2DL4, NTRK2, RNF183, CHRNA9, AGTR2, RECQL, SMAD1, MFN1, F8, FYCO1, EGFR, LEP, OGG1, SLC12A2, PPARD, NECAP2, RPS19, F7, NR1H2, PIPOX, HK3, RIPK1, CXCL12, IL2RA, DCST1, LAG3, TERF1, RPL10L, RNF43, SPTBN4, AVPR1A, CD80, MRPL2, CTDP1, UBE2N, TLR2, TMEM107, IFNA7, NR0B1, ARL2BP, TGM3, TBX3, LSR, SMARCC1, NTN1, FOXE1, PTPN7, DBN1, RBPJ, HECW2, GSTT1, TRIOBP, SLC13A3, STX12, NOMO1, PSMC4, CYBB, ALDOB, TCIRG1, RTKN, GBA2, BCAN, QPCT, SETMAR, ITGA6, MYC, AUH, MRAP, JDP2, IGBP1, GPT, LCAT, CD177, OXA1L, CLTA, TRIM33, ANXA2, ANAPC2, WNT10B, TRUB1, CTSD, EEF1A1, EDN2, IMPDH2, CAV1, XPO1, COL19A1, PTK2B, GPX1, KIF2B, OSBPL2, COPA, RGL2, DDX11, TAPBP, SATB2, PRKAA1, PTPRN2, PIP5KL1, ACSL5, IL12A, FCN1, MARCO, DHX35, DOCK8, PPOX, IMPA1, PIGH, LACTB2, PUSL1, B4GALT3, SNX6, CRY1, HOOK3, PGLYRP2, KIT, MASTL, PTPRF, TMEM67, CPLX1, STMN1, MEI1, UVRAG, MRPS18A, KIAA0319, CTDSPL2, PLOD2, KIF5A, MNAT1, ANGEL2, MYL4, ESR2, SEMA7A, TBCD, GART, FBXW8, DTX3L, ANKRD17, PDGFRA, CDC42, ABCA3, THRA, RDX, ZFP36, CLDN11, ARSB, DNAI2, SLC6A18, RPS27, CAPZA1, CTNNB1, TNFRSF4, APOC1, BIRC2, MDH1, TEK, GAB2, LHX5, HAVCR2, SLC20A2, ANPEP, ABL2, UHMK1, ZDHHC21, FHL1, OCRL, CYP17A1, PDE5A, PAIP2, B3GALT2, CDT1, LCP2, DBI, RAPSN, DONSON, BAD, INSR, PNKP, SPPL2A, WDR33, NBN, ASF1B, CCDC28B, TRIM71, RTN2, CNTNAP2, DGAT1, EIF4G2, KRTAP10-4, CD3E, DCUN1D3, PMCH, NDUFB5, COX10, FKRP, SHH, GUSB, ATP11B, NXT1, ACMSD, PLSCR1, AFAP1L2, GZMB, BAP1, MAP4K2, VCP, GADD45A, GPR55, CRMP1, AGGF1, KCNJ5, TJP2, ARID1B, LYAR, F2RL1, KRTAP13-3, ITGAV, HIF1A, HEPACAM, INSIG2, CNN3, SERPINE2, KCNJ9, SLC15A3, PUM1, KIF12, NOTCH2, MYH3, USH2A, ERCC3, FOXP1, UBE2V1, MAPK14, EIF2AK2, TCF3, CHRNG, SETBP1, TNKS2, SHROOM4, EPHA8, STAP2, TPK1, SCN5A, PALLD, CRIM1, LCMT1, GMPR2, MRPL27, FBXO38, RAB27A, APEX2, CFC1, PRKAR1A, DISP1, CD81, DDOST, MPP1, FMO1, TAF1C, IL6, IGLL1, IFNA4, ZC3H12A, NEFL, FAM20A, ELN, NDUFV3, SNX10, GSTO1, HLA-A, SOX4, ARSA, C6orf120, SMARCA4, LBP, GTF2IRD1, NDUFS3, PAFAH1B1, IL10, CLDN1, COX15, BCAS3, RPS20, NR1D1, JAK3, TUBB3, CFI, XRCC1, SASS6, DYRK1B, SOD2, BBS2, LTC4S, PHF8, SKIL, ALDH16A1, TNFSF18, TNNI3, SDHD, PSMC3, IK, MOCS2, EIF2AK1, CCR7, TRIP4, SIRT1, POLB, PSMB8, MTHFD1L, PARP1, ACSL4, ICAM1, DYRK1A, CBR4, DLX1, F2R, ADRA2C, SPAST, HDGF, SCP2, SYP, MMP28, EXO1, GREM1, TUBB, DPYD, JSRP1, IGF1, EPHA3, RNF121, KMO, RTP1, IFITM1, TARBP2, HUWE1, PDGFB, DGKQ, CLCN5, HLA-DOA, DAZ3, PLOD3, ADCY6, IL6ST, FEN1, TRPM7, ZNF622, PRKCE, PROCA1, SLC37A4, NSL1, PHLDB2, GCH1, PAK1, GP1BB, GPC4, ATXN3, PHGDH, COL9A3, TRERF1, GNAI2, RAB4A, WIPI2, YOD1, GDF9, RNF6, SLC25A11, GSS, MEF2A, GNAQ, DOCK6, LHX1, CIDEC, TCP1, HCLS1, SOD1, CTNND1, RAB14, TXNL4A, PPP3CA, CLC, SYNPO, PHB1, CHMP6, TTN, CNGA3, SLC3A1, OR5AS1, CD19, MAF, MUC6, ADIPOQ, LRPAP1, LMBRD1, PGM5, ZSWIM6, DBF4, CDC5L, CHRNA10, CNR2, INPP4A, MAP2K7, PTPRO, GLS, MBNL3, ARL13A, DHX38, PRKCZ, RAB3GAP1, CX3CR1, TRIP11, CYP27B1, NF2, GP5, PDE4C, SYNPO2, DYNC2H1, CBS, SYCE1, TGFB1, PLA2G2A, APOA1, LAMA3, PRRT1, PROC, CCNB2, FGF18, CSF2RA, PLAUR, CNIH2, EPB41, ATP1B1, AKAP9, RAB12, SCN3A, FGFR3, PTPRJ, ATG5, PSD4, COL11A1, HCK, HOXA2, ATP6AP1, TOR1A, HSPA1B, BDNF, FYN, ACO1, CA2, PIK3R4, AIF1, VANGL2, PDCD10, TBXA2R, LAPTM4B, RAC1, MTHFR, RFK, PSMB3, SOCS4, KCNK9, BAIAP3, ATRX, COL2A1, ABCF1, SQLE, BAX, PIK3R2, SLC16A3, GFI1, PIK3CA, AMN, CCBE1, NOS3, SMO, SFRP1, PAXIP1, UBL4A, DRD4, EPN1, FAF1, CCR2, TAF4, P2RX4, GPR15, ASNSD1, ACTN2, NUCKS1, HDAC1, CYP2R1, TIMM8B, CLCN3, ANK1, OXTR, LIN7C, SLC2A1, CDKL5, RNASE6, CSNK1G2, DKK1, HOXC6, HSD17B3, CCR3, C9orf72, METAP1, RPS10, CAB39, AIPL1, ADRA2A, AGRN, SLC6A16, DNTTIP1, STEAP3, STOML2, IFITM5, POFUT1, TIPE1, PIGW, NCKAP1, IL23A, ATG3, PTAFR, CCL3L1, KCNMA1, TBX15, EIF5A2, ARHGAP12, CD28, IL4, SDHB, TRIM64, CCL4, SFPQ, SLC25A4, SLC12A5, LMOD3, NGLY1, ARX, GIMAP7, LMX1B, LAT, SLC29A3, CDKN2B
